Paper: PMC7619556
Gene lists read by software from the paper's tables and supplementary files (Rummagene). Names were converted to human gene symbols, whatever the organism studied; row order is not kept.

Column: EMS217218-supplement-Supplementary_Table_10.xlsx-Sheet1-Table_S10_Cell_cycle_genes_z-score
Genes (76): TP53 CCND3 ATM MPEG1 MCM3 HDAC1 CDKN1B CCNB1 GADD45A CDC7 CDC14A ABL1 CDC14B HDAC3 MAD1L1 CHEK1 CDKN1A MCM7 YWHAG PRKDC SMAD3 HDAC6 GSK3B MCM5 WEE1 CHEK2 CDC20 E2F4 TBC1D8 TFDP1 CDK6 PTTG1 RBL1 E2F5 BUB3 CDKN2A SMAD4 CCNA1 E2F6 CDC25B HDAC4 CCNE2 CDH1 CCNH CCNA2 BUB1B EP300 CCND2 HDAC2 MCM2 CDC25A CDC6 E2F3 CDK2 CCNB2 MAD2L2 HDAC5 MAD2L1 CCNE1 SKP2 BUB1 E2F1 TGFB1 PCNA RB1 CDK4 PLK1 CCNB3 ESPL1 E2F2 CDC25C PKMYT1 MCM4 MDM2 ATR MCM6

Column: EMS217218-supplement-Supplementary_Table_11.xlsx-Sheet1-Table_S11_Nrf2_target_genes_complete_gene_z-score
Genes (81): LRRFIP2 GAST SQSTM1 CSNK1G2 PHLDA2 NOG CRYBA2 DDX17 GADD45G GPX2 F2RL2 RAB5IF GAS2L1 LMO4 FLNC IL6 SRPX2 RBM39 LYSMD2 SYT2 REXO2 MGST1 NUAK1 ADAM15 ABCA2 EML3 ETV5 ATP1B1 JOSD1 ZNF771 SMPX DMD EIF4G1 NDRG2 CRYGS WNT2 SNCG HSPA9 NOTCH4 SEL1L3 APBA1 MAP2K1 RTN3 ADCYAP1 PFN2 RABEP1 PRR7 GSE1 MINK1 MIA2 ARHGAP8 EEF1A2 ABCB6 TGIF1 FBXO30 MYH14 KCNH3 BCL9L FGF12 PLEKHH3 RB1CC1 SYTL1 MIDEAS MAPRE3 CAPN6 TOMM70 PPP2R2B UBXN4 ITM2B NOL4L ROM1 BAG2 TFPI2 SFXN5 DRP2 TNXB BRD2 MSTN MCF2 CLEC10A TBL1X

Column: EMS217218-supplement-Supplementary_Table_12.xlsx-Sheet1-Table_S12_Wnt_pathway_complete_gene_z-score
Genes (96): MAP3K7 CD44 WNT3 LDLR WNT6 SOX2 NLK TCF7 NKD2 FZD1 WNT9B NANOG PLAU FZD2 PPP2R1B ROR1 TCF7L2 CCND3 RACGAP1 CCND2 PPARD PRKCQ GSK3B WNT2B WNT7A WNT5A WNT7B FZD4 PPP2R3A AXIN2 PRKCD FZD7 APC FOXD3 WNT2 WNT1 AXIN1 WNT16 PPP2CA CCND1 PPP2R2C PPP2R2B FZD9 POU5F1 CTBP2 CTNND1 PRKD1 ESRRB CSNK1E FZD5 PPP2CB DVL1 FZD10 FOSL1 PPP2R1A PPP2R2A MAP2K4 FZD3 TP53 PAFAH1B1 CTBP1 LRP6 CTNNB1 DVL3 TCF7L1 WNT3A NFYA LRP5 NKD1 PRKCA MAPK9 PRKCZ FZD6 WNT10B PPM1J FRAT1 PRKCE MAPK10 ZBTB33 FZD8 WNT10A WNT5B PPP2R5C FBXW2 LEF1 MYC PRKCI PPP2R5E ROR2 WNT4 RHOA PRKCH JUN DVL2 MMP7 WNT11

Column: EMS217218-supplement-Supplementary_Table_13.xlsx-Figure_3-Figure_3C
Genes (47): TGFB1 CCND3 E2F4 MCM6 BUB1 MCM4 CDH1 CCNA1 PKMYT1 CDK6 CCNB2 GADD45A MAD2L1 CHEK2 CDC14A PCNA TBC1D8 CDC25A MCM3 CDKN2A MCM5 CDC6 TFDP1 HDAC3 CCND2 CCNB3 CCNA2 ATR RBL1 PLK1 MPEG1 MAD2L2 E2F6 GSK3B CDKN1B ABL1 MCM7 HDAC6 CCNB1 CCNE2 HDAC5 MAD1L1 HDAC2 BUB1B CDC20 ATM CHEK1

Column: EMS217218-supplement-Supplementary_Table_13.xlsx-Figure_3-Figure_3F
Genes (48): TPM1 PIK3CB DNMT1 SREBF1 TGFB2 DTYMK FOXD1 PLAT CEBPG TIMP3 BHLHE41 FOXM1 ATF4 MYC ODC1 CDKN3 FOSL1 IGF1R BUB1B EPHA5 IGFBP5 SOX9 ASNS BUB1 GATA6 EGFR JUN STAT3 H2BC12 EGR1 ADAM10 MMP2 COL1A1 CTSD CKS2 AMOT TP53 ATF3 P4HA1 ACVR1 ESM1 TK1 NT5E THBS1 APEX1 NR2F1 COL4A5 DDR1

Column: EMS217218-supplement-Supplementary_Table_13.xlsx-Figure_4-Figure_4A
Genes (47): WNT5B PPP2CA FOXD3 DVL3 WNT7A CCND2 POU5F1 PPP2R2B WNT4 CCND1 PPP2R2A RACGAP1 FZD6 JUN PRKCD CCND3 PAFAH1B1 AXIN1 CTBP1 WNT5A ROR2 ESRRB MAPK9 WNT3A PPM1J FRAT1 PRKCZ PPARD SOX2 PPP2CB PPP2R3A PPP2R1B MAPK10 CTBP2 CTNNB1 FZD4 WNT2B NANOG FZD10 DVL1 WNT10A NLK FZD8 ZBTB33 PRKCE PLAU ROR1

Column: EMS217218-supplement-Supplementary_Table_13.xlsx-Figure_4-Figure_4B
Genes (13): AXIN2 SNAI1 SOX2 MYC CCND1 JAG1 ESRRB NANOG WNT3A LGR5 ATOH1 CD24 FGF20

Column: EMS217218-supplement-Supplementary_Table_13.xlsx-Figure_4-Figure_4C
Genes (16): FZD9 FZD5 FZD7 ROR1 FZD3 FZD2 ROR2 WNT5A FZD10 FZD4 DVL1 FZD8 DVL3 DVL2 FZD1 FZD6

Column: EMS217218-supplement-Supplementary_Table_13.xlsx-Sfigure_2-Sfigure_2I
Genes (10): AQP5 ST3GAL6 DMBT1 TFF2 PNLIPRP1 BHLHA15 PGA5 PGC PNLIPRP2 WFDC2

Column: EMS217218-supplement-Supplementary_Table_13.xlsx-Sfigure_2-Sfigure_2J
Genes (8): CREB3L1 SOX9 SPDEF PTF1A ONECUT1 CREB3L4 MUC5AC RBPJL

Column: EMS217218-supplement-Supplementary_Table_13.xlsx-Sfigure_3-Sfigure_3D
Genes (29): BRD2 UBXN4 CAPN6 NOG PPP2R2B ITM2B MYH14 DMD ROM1 WNT2 ZNF771 PRR7 MAP2K1 PFN2 FBXO30 SMPX RAB5IF IL6 REXO2 F2RL2 MAPRE3 EIF4G1 GAST SNCG SEL1L3 BAG2 MINK1 EML3 PLEKHH3

Column: EMS217218-supplement-Supplementary_Table_13.xlsx-Sfigure_4-Sfigure_4A
Genes (32): PPP2CA MAPK10 CTBP2 PAFAH1B1 CTNNB1 FZD10 CCND2 PPP2R2A CTNND1 WNT10A APC WNT7B PPP2R2C LEF1 FZD8 FRAT1 PPP2R2B NANOG PRKCE PPP2R3A WNT2B POU5F1 FZD6 CCND3 DVL3 LRP6 PLAU DVL1 ESRRB NLK PPARD SOX2
